Paper: PMC11231507
Source: Rummagene, which extracts columns of genes from supplementary tables. Genes are given as human symbols even where the study used another organism, and not in the table's order.

Column: main.nxml-Table_3-Candidate
Genes (8): NPBWR1, BRAF, IGF2R, C5AR1, CYP24A1, CSK, SETD2, BRDT
